Source: Rummagene, which extracts columns of genes from supplementary tables. Genes are given as human symbols even where the study used another organism, and not in the table's order.

Genes (11): BCL2, CNTFR, FN1, FPR2, HAS2, HES1, IGFBP3, IL27RA, LGALS1, TNC, VIM
Column: 41419_2024_6790_MOESM1_ESM.pdf-0-Gene_name

Paper: PMC11213926
